Source: Rummagene, which extracts columns of genes from supplementary tables. Genes are given as human symbols even where the study used another organism, and not in the table's order.

Genes (63): ANKH APOBR ARHGAP39 BIRC6 BTC CCDC166 CLN3 CSN1S1 CXCL8 DCK DGAT1 DNAH5 ELAPOR1 EPHA5 FAM47E FBXL7 FOXH1 GC GML GNRHR GRHL2 GRINA HSF1 IL27 IL4R LY6H LY6K LYPD2 MAF1 MROH1 MTHFD2L MYO10 NPFFR2 NRBP2 OPLAH ORAI1 OTULINL PSCA PSPH PTP4A3 PUF60 RASSF6 RGS22 RHPN1 RNF19A SCRIB SDAD1 SHARPIN SLC4A4 SLURP1 SULT1E1 TONSL TRIO TTC27 UGT2A1 UGT2B10 WDR97 XPO6 YTHDC1 ZC3H3 ZFTRAF1 ZNF34 ZNF7
Column: 12863_2019_Article_761.nxml--Entrez_gene_id
Caption: identification of nine unique genes for SCK1 (Table 1) and 86 unique genes for SCK**2**  List of candidate genes and corresponding significant identified SNPs within or very close (±100 kb) to the SNPs for subclinical ketosis in second and later lactations (SCK2)KIAA1324GNRHRSLC4A4UGT2A1BTCFAM47ESDAD1CSN1S1NPFFR2EPHA5RASSF6SULT1E1DCKGCLOC781988YTHDC1CXCL8LOC100140490UGT2B10MTHFD2LLOC100138004BIRC6TTC27LY6KGRINAWDR97C14H8orf33RHPN1GRHL2GMLLOC787628FOXH1ARHGAP39TONSLNRBP2SCRIBLOC786966LY6HSHARPINMAF1ZNF34MROH1SMPD5SLURP1LYPD2OPLAHRNF19AZNF7RGS22HSF1ZC3H3DGAT1CYHR1PUF60CCDC166MIR1839PTP4A3PSCAORAI1OTULINLFBXL7TRIOANKHMYO10DNAH5IL4RXPO6PSPHCLN3APOBRIL27

Paper: PMC6636026
